Paper: PMC12888748 (part 1 of 2)
Gene lists read by software from the paper's tables and supplementary files (Rummagene). Names were converted to human gene symbols, whatever the organism studied; row order is not kept.

Column: 12967_2025_7667_MOESM2_ESM.xlsx-Table_S11-Unnamed_10
Genes (6): FURIN IRF3 IZUMO1 SDCCAG8 SLC9B1 ZNF365

Column: 12967_2025_7667_MOESM2_ESM.xlsx-Table_S12-Unnamed_11
Genes (23): BCL2L12 CD40 CISD2 FES FGF21 FURIN FUT1 FUT2 IRF3 IZUMO1 MAMSTR MANBA NCOA5 PRMT1 PRR12 RASIP1 SCAF1 SDCCAG8 SLC12A5 SLC9B1 SLC9B2 UBE2D3 ZNF365

Column: 12967_2025_7667_MOESM2_ESM.xlsx-Table_S13-Unnamed_1; 12967_2025_7667_MOESM2_ESM.xlsx-Table_S13-Unnamed_2
Genes (85): ABCB4 ADO ALDH16A1 BANK1 BCL11A BCL2L12 BDH2 BEND5 BLK BTLA CA11 CABYR CD22 CD40 CD74 CD79A CD79B CD83 CENPE CEP170 CISD2 COBLL1 COL19A1 CPT1C CR2 CTSA CXCR5 DNTTIP1 EBF1 EGR2 FCER2 FCGRT FCRLA FES FURIN FUT1 FUT2 GGA2 HDDC3 HSD17B14 HVCN1 IRF3 IZUMO1 KMO LAMC1 LEF1 MAMSTR MAN2A2 MANBA MEF2C MS4A1 MYO1B NCOA5 NOSIP NTN5 OVGP1 PIH1D1 PLA2G4C PLTP PRMT1 PRR12 PRRG2 RASIP1 RCCD1 RCN3 RPL13A RPS11 RTKN2 SACK1E SDCCAG8 SLC12A5 SLC38A11 SLC9B1 SPHK2 STAP1 SULT2B1 TCL1A TEAD2 TIMELESS TSKS TSPAN13 UBE2D3 VPREB3 ZMIZ2 ZNF365

Column: 12967_2025_7667_MOESM2_ESM.xlsx-Table_S15-Unnamed_1
Genes (14): ADO CD40 CEP170 CISD2 CPT1C FURIN FUT2 IRF3 MAMSTR MANBA NTN5 PRR12 SDCCAG8 SLC12A5

Column: 12967_2025_7667_MOESM2_ESM.xlsx-Table_S16-Unnamed_1
Genes (11): ADO CEP170 CISD2 FURIN FUT2 IRF3 MAMSTR MANBA NTN5 PRR12 SDCCAG8

Column: 12967_2025_7667_MOESM2_ESM.xlsx-Table_S17-Table_S17_Drug-gene_interaction_analyses
Genes (5): ADO CD40 FUT2 IRF3 SLC12A5

Column: 12967_2025_7667_MOESM2_ESM.xlsx-Table_S19-Unnamed_1
Genes (7): A1BG A2M ABCA1 ABL1 ACOD1 ADA AMBP

Column: 12967_2025_7667_MOESM2_ESM.xlsx-Table_S19-Unnamed_2
Genes (10): ABCB1 ABHD17A ACE ACOD1 ACP5 ADA AHR APPL1 BANK1 CD22

Column: 12967_2025_7667_MOESM2_ESM.xlsx-Table_S19-Unnamed_3
Genes (11): ABCC4 ABL1 ADA ADAM17 ADGRE2 AKIRIN2 APPL2 ATAD5 BANK1 BAX FCAR

Column: 12967_2025_7667_MOESM2_ESM.xlsx-Table_S19-Unnamed_4
Genes (12): ABCG1 ACOD1 ADGRG3 ADORA2B AGER APLF APPL1 ATM BAX BCAR1 BPIFB1 FCER1A

Column: 12967_2025_7667_MOESM2_ESM.xlsx-Table_S19-Unnamed_5
Genes (10): ABCG2 ADA AGER AHR APPL2 ATAD5 BCAR1 BCL2 CD14 FCER1G

Column: 12967_2025_7667_MOESM2_ESM.xlsx-Table_S19-Unnamed_6
Genes (12): ACE AHR AICDA AIF1 AIM2 ATM BAG6 BCL10 BCL6 BLK CHUK FCER2

Column: 12967_2025_7667_MOESM2_ESM.xlsx-Table_S19-Unnamed_7
Genes (12): ACKR2 AKAP17A AKT1 ALKBH5 ANGPT1 BAD BANK1 BCL2 BLNK BMI1 CLEC6A FCGR1A

Column: 12967_2025_7667_MOESM2_ESM.xlsx-Table_S19-Unnamed_8
Genes (11): ACKR3 AKIRIN2 ALPK1 ANKRD17 ANXA1 BANK1 BAX BLK BMX BST1 CLEC7A

Column: 12967_2025_7667_MOESM2_ESM.xlsx-Table_S19-Unnamed_9
Genes (11): ACKR4 ANKRD17 ANXA1 APLF ARG1 BCAR1 BCL2 BLNK BTK COLEC10 FCGR2A

Column: 12967_2025_7667_MOESM2_ESM.xlsx-Table_S19-Unnamed_10
Genes (12): ADA AP1G1 AP3B1 AQP8 ARG2 BCL10 BCL6 BMX CARD11 CD19 COLEC11 FCGR2B

Column: 12967_2025_7667_MOESM2_ESM.xlsx-Table_S19-Unnamed_11
Genes (12): ADAM20 APLF APPL1 ARMC5 ATAD5 BCL2 BMI1 BRAF CASP3 CD22 CREBBP FCGR2C

Column: 12967_2025_7667_MOESM2_ESM.xlsx-Table_S19-Unnamed_12
Genes (12): ADAM21 APOA1 APPL2 ATAD5 ATM BLK BST1 BTK CD22 CD300A CYBA FCGR3A

Column: 12967_2025_7667_MOESM2_ESM.xlsx-Table_S19-Unnamed_13
Genes (12): ADAM29 APOA2 ARRB2 ATM BAD BLNK BTK BTN1A1 CD300A CD38 DAB2IP FCGR3B

Column: 12967_2025_7667_MOESM2_ESM.xlsx-Table_S19-Unnamed_14
Genes (12): ADAM30 APPL1 ATAT1 AZI2 BAK1 BMX BTN2A1 CARD11 CD320 CD72 ECSIT FCGRT

Column: 12967_2025_7667_MOESM2_ESM.xlsx-Table_S19-Unnamed_15
Genes (12): ADAM9 APPL2 AURKB BANK1 BAP1 BPIFB1 BTN2A2 CASP3 CD38 CD79A EP300 FCMR

Column: 12967_2025_7667_MOESM2_ESM.xlsx-Table_S19-Unnamed_16
Genes (11): ADGRA3 ARG1 BAG6 BATF BAX BRAF CD19 CD40 CD79B F2RL1 GRIA1

Column: 12967_2025_7667_MOESM2_ESM.xlsx-Table_S19-Unnamed_17
Genes (12): ADGRE1 ARID5A BANF1 BAX BCL2 BTK BTN3A1 CD22 CD74 CD81 FCN1 HRG

Column: 12967_2025_7667_MOESM2_ESM.xlsx-Table_S19-Unnamed_18
Genes (12): ALCAM ARRB2 BANK1 BCL2 BCL2L1 BTLA BTN3A2 CD27 CD81 CMTM3 FCN2 JCHAIN

Column: 12967_2025_7667_MOESM2_ESM.xlsx-Table_S19-Unnamed_19
Genes (12): AMOT ASCL2 BAX BCL3 BCL6 BTN1A1 BTN3A3 CD28 CDKN1A CTLA4 FCN3 LGALS3

Column: 12967_2025_7667_MOESM2_ESM.xlsx-Table_S19-Unnamed_20
Genes (11): ANPEP ATAD5 BCAR1 BCL6 BID BTN2A1 CD300A CHRNB2 FCGR2B FFAR2 LILRA2

Column: 12967_2025_7667_MOESM2_ESM.xlsx-Table_S19-Unnamed_21
Genes (12): ANTXR1 ATG5 BCL10 BLNK BMI1 BTN2A2 BTNL2 CD320 CLCF1 FCMR FLOT1 MS4A1

Column: 12967_2025_7667_MOESM2_ESM.xlsx-Table_S19-Unnamed_22
Genes (11): ANXA5 AXL BCL2 BMI1 BMP4 BTNL3 CD38 CTLA4 FCRL3 FYN MS4A2

Column: 12967_2025_7667_MOESM2_ESM.xlsx-Table_S19-Unnamed_23
Genes (11): AQP4 B2M BECN1 BST1 BTN3A1 BTNL8 CD40 EPHB2 FOXP1 IFI35 PIGR

Column: 12967_2025_7667_MOESM2_ESM.xlsx-Table_S19-Unnamed_24
Genes (11): ASGR1 BATF BIRC2 BST2 BTN3A2 BTNL9 CD74 FCGR2B GCSAM IKBKB PIP

Column: 12967_2025_7667_MOESM2_ESM.xlsx-Table_S19-Unnamed_25
Genes (11): ASGR2 BCL10 BIRC3 BTK BTN3A3 BTRC CD81 FCRL3 GCSAML IRAK1 UMOD

Column: 12967_2025_7667_MOESM2_ESM.xlsx-Table_S19-Unnamed_26
Genes (11): ASTN1 BCL6 BLK BTN2A2 CACNB3 CDKN1A GPR183 GPS2 IL40 IRAK2 VWF

Column: 12967_2025_7667_MOESM2_ESM.xlsx-Table_S19-Unnamed_27
Genes (11): ATP1B2 BCR BLNK BTN3A1 BTNL2 CACNB4 CARD11 CHRNB2 GRB2 IKZF3 IRAK4

Column: 12967_2025_7667_MOESM2_ESM.xlsx-Table_S19-Unnamed_28
Genes (10): ATP6AP2 BMX BRD2 BTNL3 CADM1 CARD11 CASP3 CLCF1 IL10 IRF3

Column: 12967_2025_7667_MOESM2_ESM.xlsx-Table_S19-Unnamed_29
Genes (10): AZGP1 BPIFB1 BRD4 BTNL8 CARD11 CASP8 CBLB CR1 IL13 KIR2DS2

Column: 12967_2025_7667_MOESM2_ESM.xlsx-Table_S19-Unnamed_30
Genes (10): B2M BRAF BST2 BTNL9 CASP3 CCR6 CCR7 CTLA4 IL2 KLRC1

Column: 12967_2025_7667_MOESM2_ESM.xlsx-Table_S19-Unnamed_31
Genes (10): B4GALT1 BRCC3 BTK BTRC CBLB CD160 CD180 CYLD IL21 KLRC2

Column: 12967_2025_7667_MOESM2_ESM.xlsx-Table_S19-Unnamed_32
Genes (9): BCAM BTK C3 CCDC88B CD19 DDRGK1 FERRY3 IL4 KLRC3

Column: 12967_2025_7667_MOESM2_ESM.xlsx-Table_S19-Unnamed_33
Genes (10): BMPR1A BTLA BTN1A1 C3AR1 CCL19 CD22 EPHB2 IL40 IL5 KLRC4

Column: 12967_2025_7667_MOESM2_ESM.xlsx-Table_S19-Unnamed_34
Genes (10): BTN1A1 BTN2A1 C1QBP C5AR1 CCL5 CD226 CD27 EXOSC3 IL7 KLRC4-KLRK1

Column: 12967_2025_7667_MOESM2_ESM.xlsx-Table_S19-Unnamed_35
Genes (10): BTN2A1 BTN2A2 C3 C5AR2 CCL8 CD247 CD28 EXOSC6 INPP5D KLRD1

Column: 12967_2025_7667_MOESM2_ESM.xlsx-Table_S19-Unnamed_36
Genes (9): BTN2A2 C4BPA CACNB3 CCND3 CD276 CD300A FCGR2B IRS2 KLRK1

Column: 12967_2025_7667_MOESM2_ESM.xlsx-Table_S19-Unnamed_37
Genes (9): BTN3A1 C4BPB CACNB4 CCR2 CD28 CD320 FCRL3 LBP LYN

Column: 12967_2025_7667_MOESM2_ESM.xlsx-Table_S19-Unnamed_38
Genes (10): BTN3A1 BTN3A2 CADM1 CARD11 CD151 CD2AP CD38 FOXJ1 LGALS9 MEF2C

Column: 12967_2025_7667_MOESM2_ESM.xlsx-Table_S19-Unnamed_39
Genes (10): BTN3A2 BTN3A3 CAMK4 CBLB CD180 CD300A CD40 FOXP3 LILRA2 MIF

Column: 12967_2025_7667_MOESM2_ESM.xlsx-Table_S19-Unnamed_40
Genes (9): BTN3A3 CARD9 CCR7 CD19 CD38 CD40LG GPR183 IGL LTF

Column: 12967_2025_7667_MOESM2_ESM.xlsx-Table_S19-Unnamed_41
Genes (9): BTNL2 CCL19 CD14 CD1D CD3D CD70 HMCES LY96 MNDA

Column: 12967_2025_7667_MOESM2_ESM.xlsx-Table_S19-Unnamed_42
Genes (11): BTNL2 BTNL3 CCR2 CD160 CD209 CD3E CD74 ID2 ITK LYN MZB1

Column: 12967_2025_7667_MOESM2_ESM.xlsx-Table_S19-Unnamed_43
Genes (11): BTNL3 BTNL8 CD160 CD19 CD22 CD3G CD79A IKZF3 KLHL6 MAP3K7 NCKAP1L

Column: 12967_2025_7667_MOESM2_ESM.xlsx-Table_S19-Unnamed_44
Genes (11): BTNL8 BTNL9 CD177 CD200R1 CD24 CD79A CD79B IL10 LAT2 MBL2 NFATC2

Column: 12967_2025_7667_MOESM2_ESM.xlsx-Table_S19-Unnamed_45
Genes (11): BTNL9 BTRC CD1A CD22 CD274 CD79B CD81 IL13 LCK MFHAS1 PAWR

Column: 12967_2025_7667_MOESM2_ESM.xlsx-Table_S19-Unnamed_46
Genes (11): BTRC C1QA CD1B CD226 CD276 CD81 CD86 IL2 IL40 LIME1 PELI1

Column: 12967_2025_7667_MOESM2_ESM.xlsx-Table_S19-Unnamed_47
Genes (11): C1QB C1QBP CA4 CD1C CD24 CD28 CD8A CDH17 IL21 LPXN PKN1

Column: 12967_2025_7667_MOESM2_ESM.xlsx-Table_S19-Unnamed_48
Genes (11): C1QBP C3 CALR CD1D CD247 CD300A CD8B CDKN1A IL27RA LYN PRLR

Column: 12967_2025_7667_MOESM2_ESM.xlsx-Table_S19-Unnamed_49
Genes (11): C1QC C3AR1 CAPN2 CD1E CD276 CD320 CEACAM1 CEBPG IL2RG MAPK1 PTPRC

Column: 12967_2025_7667_MOESM2_ESM.xlsx-Table_S19-Unnamed_50
Genes (11): C1R C5AR1 CCR1 CD22 CD28 CD38 CHRNA4 CMTM3 IL4 MEF2C RC3H1

Column: 12967_2025_7667_MOESM2_ESM.xlsx-Table_S19-Unnamed_51
Genes (10): C1RL C5AR2 CCR10 CD226 CD2AP CD3E CHRNB2 CRKL IL4I1 SASH3

Column: 12967_2025_7667_MOESM2_ESM.xlsx-Table_S19-Unnamed_52
Genes (10): C1S CACNB3 CCR2 CD244 CD300A CD40 CLCF1 CSK IL5 SLC39A10

Column: 12967_2025_7667_MOESM2_ESM.xlsx-Table_S19-Unnamed_53
Genes (11): C2 CACNB4 CCR3 CD274 CD33 CD40LG CMTM7 CTLA4 IL6 MYD88 TFRC

Column: 12967_2025_7667_MOESM2_ESM.xlsx-Table_S19-Unnamed_54
Genes (12): C3 CACTIN CCR4 CD28 CD38 CD46 CR1 CYLD IL7 MNDA NAGLU TICAM1

Column: 12967_2025_7667_MOESM2_ESM.xlsx-Table_S19-Unnamed_55
Genes (12): C3AR1 CARD11 CCR5 CD300A CD3D CD55 CR2 DENND1B INHA MS4A1 NFKBIA TIRAP

Column: 12967_2025_7667_MOESM2_ESM.xlsx-Table_S19-Unnamed_56
Genes (12): C4A CARD8 CCR6 CD36 CD3E CD6 CTLA4 DGKZ INHBA NCKAP1L NINJ1 TLR4

Column: 12967_2025_7667_MOESM2_ESM.xlsx-Table_S19-Unnamed_57
Genes (12): C4B CASP1 CCR7 CD3G CD40 CD70 CTPS1 DUSP22 INPP5D NFAM1 NMI TLR9

Column: 12967_2025_7667_MOESM2_ESM.xlsx-Table_S19-Unnamed_58
Genes (12): C4BPA CAV1 CCR8 CD40 CD40LG CD74 CXCR5 DUSP3 IRS2 NFATC2 NOD2 TNFRSF13B

Column: 12967_2025_7667_MOESM2_ESM.xlsx-Table_S19-Unnamed_59
Genes (12): C4BPB CBLB CCR9 CD46 CD47 CD79A CYLD EIF2B1 KMT5B NFKB1 NR1D1 TNFRSF13C

Column: 12967_2025_7667_MOESM2_ESM.xlsx-Table_S19-Unnamed_60
Genes (12): C5 CCR7 CCRL2 CD55 CD79A CD80 DCAF1 EIF2B2 KMT5C NFKBIA NR1H3 TNFRSF21

Column: 12967_2025_7667_MOESM2_ESM.xlsx-Table_S19-Unnamed_61
Genes (11): C5AR1 CD14 CD59 CD79B CD81 DCLRE1C EIF2B3 LAPTM5 NFKBIZ OAS1 TNFRSF4

Column: 12967_2025_7667_MOESM2_ESM.xlsx-Table_S19-Unnamed_62
Genes (12): C5AR2 CD160 CD163 CD5L CD81 CD86 DDRGK1 EIF2B4 LYN PAK1 PIK3CD TNFSF13B

Column: 12967_2025_7667_MOESM2_ESM.xlsx-Table_S19-Unnamed_63
Genes (12): C6 CD163L1 CD19 CD74 CD8A CDKN1A DLL1 EIF2B5 MAD2L2 PAK2 PLCG2 TYROBP

Column: 12967_2025_7667_MOESM2_ESM.xlsx-Table_S19-Unnamed_64
Genes (12): C7 CD19 CD200R1 CD80 CD8B CEBPB DNAJB9 ELF1 MEF2C PAK3 PLCL2 VAV3

Column: 12967_2025_7667_MOESM2_ESM.xlsx-Table_S19-Unnamed_65
Genes (12): C8A CD1A CD22 CD81 CEACAM1 CHRNB2 DOCK10 ERMAP MIF PELI1 PLEKHA1 WNT3A

Column: 12967_2025_7667_MOESM2_ESM.xlsx-Table_S19-Unnamed_66
Genes (10): C8B CD1B CD226 CD84 CHUK CLC DOCK11 EZR PIK3AP1 PRKCB

Column: 12967_2025_7667_MOESM2_ESM.xlsx-Table_S19-Unnamed_67
Genes (10): C8G CD1C CD24 CD86 CLCF1 CLEC12B EP300 FCGR2B PIK3R1 PRKCH

Column: 12967_2025_7667_MOESM2_ESM.xlsx-Table_S19-Unnamed_68
Genes (11): C9 CD1D CD247 CD96 CLEC4D CLEC4G EPHB2 FCHO1 MLH1 PJA2 PTPN22

Column: 12967_2025_7667_MOESM2_ESM.xlsx-Table_S19-Unnamed_69
Genes (11): CACNB3 CD1E CD274 CEACAM1 CLEC4E CLECL1 ERCC1 FCMR MMP14 PLCG2 PTPN6

Column: 12967_2025_7667_MOESM2_ESM.xlsx-Table_S19-Unnamed_70
Genes (11): CACNB4 CD2 CD276 CFH CLEC6A CLU EXO1 FCRL3 MNDA PRKCE PTPRC

Column: 12967_2025_7667_MOESM2_ESM.xlsx-Table_S19-Unnamed_71
Genes (11): CACTIN CD200R1 CD28 CFP CLEC7A CNN2 EXOSC3 FOSL2 MSH2 PTPN22 RFTN1

Column: 12967_2025_7667_MOESM2_ESM.xlsx-Table_S19-Unnamed_72
Genes (11): CARD11 CD200R1L CD2AP CGAS CMKLR1 CORO1A EXOSC6 FOXP1 MZB1 RAB11FIP2 SH2B2

Column: 12967_2025_7667_MOESM2_ESM.xlsx-Table_S19-Unnamed_73
Genes (11): CARD8 CD207 CD300A CLC CMTM3 CR1 EZH2 FOXP3 NCKAP1L RAB7B SLC39A10

Column: 12967_2025_7667_MOESM2_ESM.xlsx-Table_S19-Unnamed_74
Genes (11): CASP1 CD209 CD300LF CLCF1 COLEC10 CR2 FCGR2B FYB1 NDFIP1 RELA SOS1

Column: 12967_2025_7667_MOESM2_ESM.xlsx-Table_S19-Unnamed_75
Genes (11): CASP6 CD22 CD33 CLEC12B COLEC11 CRP FCRL1 FYB2 NFAM1 RIPK2 STAP1

Column: 12967_2025_7667_MOESM2_ESM.xlsx-Table_S19-Unnamed_76
Genes (11): CAV1 CD226 CD36 CLEC4G CR1 CRTAM FCRL3 FYN NFATC2 S100A14 SYK

Column: 12967_2025_7667_MOESM2_ESM.xlsx-Table_S19-Unnamed_77
Genes (11): CBLB CD24 CD38 CLEC7A CR2 CSF1 FLT3 GATA3 NOD2 SCIMP TEC

Column: 12967_2025_7667_MOESM2_ESM.xlsx-Table_S19-Unnamed_78
Genes (11): CCR7 CD244 CD3D CLNK CREBBP CSF1R FNIP1 GBP1 NSD2 SQSTM1 VAV3

Column: 12967_2025_7667_MOESM2_ESM.xlsx-Table_S19-Unnamed_79
Genes (10): CD14 CD248 CD3E COLEC10 CRKL CSF2 FOSL2 GCSAM PARP3 SRC

Column: 12967_2025_7667_MOESM2_ESM.xlsx-Table_S19-Unnamed_80
Genes (10): CD160 CD27 CD3G COLEC11 CSF2RA CSK FOXJ1 GCSAML PAWR SYK

Column: 12967_2025_7667_MOESM2_ESM.xlsx-Table_S19-Unnamed_81
Genes (10): CD19 CD274 CD40 CR1 CSF2RB CTLA4 FOXP3 GPS2 PAXIP1 TAX1BP1

Column: 12967_2025_7667_MOESM2_ESM.xlsx-Table_S19-Unnamed_82
Genes (10): CD22 CD276 CD47 CR1L CTLA4 CYBA FZD9 GRB2 PCID2 TBK1

Column: 12967_2025_7667_MOESM2_ESM.xlsx-Table_S19-Unnamed_83
Genes (10): CD226 CD28 CD79A CR2 CTNNB1 CYLD GAPT HHLA2 PELI1 TICAM1

Column: 12967_2025_7667_MOESM2_ESM.xlsx-Table_S19-Unnamed_84
Genes (10): CD247 CD302 CD79B CRK CTPS1 DAB2IP GPR183 HLA-A PKN1 TICAM2

Column: 12967_2025_7667_MOESM2_ESM.xlsx-Table_S19-Unnamed_85
Genes (10): CD274 CD33 CD81 CRTAM CX3CL1 DENND1B GPS2 HLA-DPB1 PMS2 TIRAP

Column: 12967_2025_7667_MOESM2_ESM.xlsx-Table_S19-Unnamed_86
Genes (10): CD276 CD34 CD8A CUEDC2 DGKZ DHPS HDAC4 HLA-DQB1 PPP2R3C TLR1

Column: 12967_2025_7667_MOESM2_ESM.xlsx-Table_S19-Unnamed_87
Genes (10): CD28 CD36 CD8B CX3CR1 DLG1 DUSP22 HDAC5 HLA-DRB1 PRLR TLR2

Column: 12967_2025_7667_MOESM2_ESM.xlsx-Table_S19-Unnamed_88
Genes (10): CD2AP CD3D CEACAM1 CXCL6 DLG5 DUSP3 HDAC9 HLA-DRB3 PTPN6 TLR4

Column: 12967_2025_7667_MOESM2_ESM.xlsx-Table_S19-Unnamed_89
Genes (10): CD300A CD3E CGAS CYRIB DNAJA3 ECSIT HHEX HRAS PTPRC TLR5

Column: 12967_2025_7667_MOESM2_ESM.xlsx-Table_S19-Unnamed_90
Genes (10): CD300LF CD3G CHUK DDRGK1 DOCK2 EIF2B1 HMCES ICOSLG RC3H1 TLR6

Column: 12967_2025_7667_MOESM2_ESM.xlsx-Table_S19-Unnamed_91
Genes (9): CD36 CD4 CLEC12B DDX1 DOCK8 EIF2B2 HSPD1 RIF1 TMEM126A

Column: 12967_2025_7667_MOESM2_ESM.xlsx-Table_S19-Unnamed_92
Genes (9): CD38 CD40 CLEC4D DDX21 EBI3 EIF2B3 ICOSLG SAMSN1 TNFAIP3

Column: 12967_2025_7667_MOESM2_ESM.xlsx-Table_S19-Unnamed_93
Genes (9): CD3D CD40LG CLEC4E DDX60 EFNB1 EIF2B4 ID2 SASH3 TNIP2

Column: 12967_2025_7667_MOESM2_ESM.xlsx-Table_S19-Unnamed_94
Genes (9): CD3E CD5 CLEC6A DENND1B EIF2B5 ELF4 IFNA1 SFRP1 TNIP3

Column: 12967_2025_7667_MOESM2_ESM.xlsx-Table_S19-Unnamed_95
Genes (9): CD3G CD59 CLEC7A DHX36 ELF1 EMP2 IFNA10 SH3KBP1 TRAF3

Column: 12967_2025_7667_MOESM2_ESM.xlsx-Table_S19-Unnamed_96
Genes (9): CD46 CD69 CLPB DHX58 ENPP3 EP300 IFNA13 SHLD1 TRAF6

Column: 12967_2025_7667_MOESM2_ESM.xlsx-Table_S19-Unnamed_97
Genes (9): CD47 CD74 CMKLR1 DNAJB9 EPHB2 ERMAP IFNA14 SHLD2 TREM2

Column: 12967_2025_7667_MOESM2_ESM.xlsx-Table_S19-Unnamed_98
Genes (9): CD55 CD79A CMTM3 DNASE1 EPO EZR IFNA16 SHLD3 TRIL

Column: 12967_2025_7667_MOESM2_ESM.xlsx-Table_S19-Unnamed_99
Genes (9): CD59 CD79B COLEC10 DNASE1L3 ERBB2 F2RL1 IFNA17 SLAMF8 TRIM32

Column: 12967_2025_7667_MOESM2_ESM.xlsx-Table_S19-Unnamed_100
Genes (9): CD5L CD80 COLEC11 DUSP10 F2RL1 FCER1A IFNA2 SLC15A4 TYROBP

Column: 12967_2025_7667_MOESM2_ESM.xlsx-Table_S19-Unnamed_101
Genes (9): CD79A CD83 COLEC12 DUSP22 FADD FCER1G IFNA21 SLC39A10 WDFY1

Column: 12967_2025_7667_MOESM2_ESM.xlsx-Table_S19-Unnamed_102
Genes (9): CD79B CD84 CPTP ENPP3 FCER2 FCGR2B IFNA4 SPI1 ZNRF1

Column: 12967_2025_7667_MOESM2_ESM.xlsx-Table_S19-Unnamed_103
Genes (9): CD81 CD86 CR1 EP300 FCGR1A FCGR3A IFNA5 IGL STAT5B

Column: 12967_2025_7667_MOESM2_ESM.xlsx-Table_S19-Unnamed_104
Genes (6): CD8A CR2 EPHB2 FCRL3 IFNA6 STAT6

Column: 12967_2025_7667_MOESM2_ESM.xlsx-Table_S19-Unnamed_105
Genes (9): CD8B CD9 CREBBP EPX FCGR2A FGF10 IFNA7 IKBKB SUPT6H

Column: 12967_2025_7667_MOESM2_ESM.xlsx-Table_S19-Unnamed_106
Genes (9): CDH13 CEACAM1 CRKL EVPL FCGR2B FKBP1B IFNA8 IKBKG SYK

Column: 12967_2025_7667_MOESM2_ESM.xlsx-Table_S19-Unnamed_107
Genes (9): CDH5 CFB CSK EXOSC3 FCGR2C FLT3 IFNB1 INPP5D TBC1D10C

Column: 12967_2025_7667_MOESM2_ESM.xlsx-Table_S19-Unnamed_108
Genes (9): CEACAM21 CFD CSNK1A1 EXOSC6 FCGR3A FOSL2 IFNE ITK TBX21

Column: 12967_2025_7667_MOESM2_ESM.xlsx-Table_S19-Unnamed_109
Genes (9): CFH CHADL CTLA4 F2RL1 FCGR3B FOXJ1 IFNK KCNN4 TFRC

Column: 12967_2025_7667_MOESM2_ESM.xlsx-Table_S19-Unnamed_110
Genes (9): CFHR1 CHRNA4 CTSH FADD FCHO1 FOXP3 IFNW1 KHDRBS1 TGFB1

Column: 12967_2025_7667_MOESM2_ESM.xlsx-Table_S19-Unnamed_111
Genes (9): CFHR2 CHRNB2 CTSS FBXO38 FCMR FYN IGBP1 KLHL6 THEMIS2

Column: 12967_2025_7667_MOESM2_ESM.xlsx-Table_S19-Unnamed_112
Genes (9): CFHR3 CLCN3 CYBA FCER2 FCN1 GAL IKZF3 LAPTM5 TICAM1

Column: 12967_2025_7667_MOESM2_ESM.xlsx-Table_S19-Unnamed_113
Genes (9): CFHR4 CLEC10A CYLD FCGR1A FCN2 GAPT IL10 LAT TIRAP

Column: 12967_2025_7667_MOESM2_ESM.xlsx-Table_S19-Unnamed_114
Genes (9): CFHR5 CLEC12B DAB2IP FCGR2B FCN3 GBA1 IL11 LAT2 TLR4

Column: 12967_2025_7667_MOESM2_ESM.xlsx-Table_S19-Unnamed_115
Genes (9): CFI CLEC14A DDX3X FCN1 FCRL3 GJA1 IL13 LAX1 TLR9

Column: 12967_2025_7667_MOESM2_ESM.xlsx-Table_S19-Unnamed_116
Genes (9): CFP CLEC17A DDX60 FCN2 FER GLMN IL2 LCK TNFAIP3

Column: 12967_2025_7667_MOESM2_ESM.xlsx-Table_S19-Unnamed_117
Genes (9): CGAS CLEC2B DENND1B FCN3 FFAR2 GPAM IL21 LCP2 TNFRSF13B

Column: 12967_2025_7667_MOESM2_ESM.xlsx-Table_S19-Unnamed_118
Genes (9): CHUK CLEC2D DGKZ FCRL3 FGR GPNMB IL27RA LGALS3 TNFRSF13C

Column: 12967_2025_7667_MOESM2_ESM.xlsx-Table_S19-Unnamed_119
Genes (9): CLEC4A CLEC4E DHX33 FER FLOT1 GPR183 IL2RG LILRB4 TNFRSF21

Column: 12967_2025_7667_MOESM2_ESM.xlsx-Table_S19-Unnamed_120
Genes (9): CLEC4C CLEC6A DHX58 FES FOSL2 GREM1 IL4 LIME1 TNFRSF4

Column: 12967_2025_7667_MOESM2_ESM.xlsx-Table_S19-Unnamed_121
Genes (9): CLEC4D CLEC7A DUSP22 FFAR2 FOXP1 GSTP1 IL4I1 LIPA TNFSF13

Column: 12967_2025_7667_MOESM2_ESM.xlsx-Table_S19-Unnamed_122
Genes (9): CLEC4E CLPB DUSP3 FFAR3 FOXP3 HAVCR2 IL5 LPXN TNFSF13B

Column: 12967_2025_7667_MOESM2_ESM.xlsx-Table_S19-Unnamed_123
Genes (9): CLEC4F CLU ECSIT FGL2 FPR1 HELLS IL6 LYN TNFSF4

Column: 12967_2025_7667_MOESM2_ESM.xlsx-Table_S19-Unnamed_124
Genes (9): CLEC4G CMKLR1 EIF2AK2 FGR FPR2 HES1 IL7 MALT1 TNIP2

Column: 12967_2025_7667_MOESM2_ESM.xlsx-Table_S19-Unnamed_125
Genes (9): CLEC4M CMTM3 EIF2B1 FOXF1 FPR3 HHEX IL7R MAP3K7 TP53BP1

Column: 12967_2025_7667_MOESM2_ESM.xlsx-Table_S19-Unnamed_126
Genes (9): CLEC6A COLEC10 EIF2B2 FOXJ1 FYB1 HHLA2 IL9 MAPK1 TYROBP

Column: 12967_2025_7667_MOESM2_ESM.xlsx-Table_S19-Unnamed_127
Genes (9): CLPTM1 COLEC11 EIF2B3 FOXP3 FYB2 HLA-A INHA MEF2C VAV3

Column: 12967_2025_7667_MOESM2_ESM.xlsx-Table_S19-Unnamed_128
Genes (8): CNTFR COLEC12 EIF2B4 FUT7 FYN HLA-DMB INHBA WNT3A

Column: 12967_2025_7667_MOESM2_ESM.xlsx-Table_S19-Unnamed_129
Genes (8): COLEC10 CPTP EIF2B5 FZD5 GATA3 HLA-DPA1 INPP5D XBP1

Column: 12967_2025_7667_MOESM2_ESM.xlsx-Table_S19-Unnamed_130
Genes (8): COLEC11 CR1 ELF1 GAB2 GBP1 HLA-DPB1 IRF2BP2 ZFP36L1

Column: 12967_2025_7667_MOESM2_ESM.xlsx-Table_S19-Unnamed_131
Genes (9): CR1L CRLF1 EP300 GATA1 GCSAM HLA-DRB1 IRF8 MNDA ZFP36L2

Column: 12967_2025_7667_MOESM2_ESM.xlsx-Table_S19-Unnamed_132
Genes (8): CR2 CRLF2 EPG5 GATA2 GCSAML HLA-E IRS2 MOG

Column: 12967_2025_7667_MOESM2_ESM.xlsx-Table_S19-Unnamed_133
Genes (8): CREBBP CSF2RA ERBIN GATA3 GPLD1 HLA-G ITFG2 MS4A1

Column: 12967_2025_7667_MOESM2_ESM.xlsx-Table_S19-Unnamed_134
Genes (8): CRKL CSF2RB ERMAP GFER GPR32 HMGB1 ITGA4 NCKAP1L

Column: 12967_2025_7667_MOESM2_ESM.xlsx-Table_S19-Unnamed_135
Genes (7): CSF3R CSK ESR1 GPI HPRT1 ITGB1 NECTIN2

Column: 12967_2025_7667_MOESM2_ESM.xlsx-Table_S19-Unnamed_136
Genes (8): CSNK1A1 CTLA4 EZR GPR33 GPRC5B HSPD1 ITM2A NFAM1

Column: 12967_2025_7667_MOESM2_ESM.xlsx-Table_S19-Unnamed_137
Genes (8): CTLA4 CTSB F2RL1 GPS2 GRN ICOSLG JAK3 NFATC2

Column: 12967_2025_7667_MOESM2_ESM.xlsx-Table_S19-Unnamed_138
Genes (8): CTSK CTSS FBXL2 GRB2 HAVCR2 IDO1 KIT NFKB1

Column: 12967_2025_7667_MOESM2_ESM.xlsx-Table_S19-Unnamed_139
Genes (8): CUBN CYBA FCAR HCK HFE IFNA1 KLF6 NFKBIA

Column: 12967_2025_7667_MOESM2_ESM.xlsx-Table_S19-Unnamed_140
Genes (8): CX3CR1 CYLD FCER1A HHLA2 HK1 IFNA10 KMT5B NFKBID

Column: 12967_2025_7667_MOESM2_ESM.xlsx-Table_S19-Unnamed_141
Genes (7): CXCL10 DAB2IP FCER1G HLA-A IFNA13 KMT5C NFKBIZ

Column: 12967_2025_7667_MOESM2_ESM.xlsx-Table_S19-Unnamed_142
Genes (8): CXCL12 DDX3X FCER2 HLA-B HLA-DPB1 IFNA14 LAPTM5 PAWR

Column: 12967_2025_7667_MOESM2_ESM.xlsx-Table_S19-Unnamed_143
Genes (8): CXCL9 DDX60 FCGR1A HLA-C HLA-DQB1 IFNA16 LAT2 PDE4B

Column: 12967_2025_7667_MOESM2_ESM.xlsx-Table_S19-Unnamed_144
Genes (7): CXCR1 DENND1B HLA-DMB HLA-DRB1 IFNA17 LAX1 PDE4D

Column: 12967_2025_7667_MOESM2_ESM.xlsx-Table_S19-Unnamed_145
Genes (8): CXCR2 DGKZ FCGR2A HLA-DRA HLA-DRB3 IFNA2 LEF1 PHPT1

Column: 12967_2025_7667_MOESM2_ESM.xlsx-Table_S19-Unnamed_146
Genes (8): CXCR3 DHX33 FCGR2B HLA-DRB1 HLA-G IFNA21 LFNG PIK3CA

Column: 12967_2025_7667_MOESM2_ESM.xlsx-Table_S19-Unnamed_147
Genes (8): CXCR4 DHX58 FCGR2C HLA-DRB3 HRAS IFNA4 LGALS1 PIK3CD

Column: 12967_2025_7667_MOESM2_ESM.xlsx-Table_S19-Unnamed_148
Genes (8): CXCR5 DUSP22 FCGR3A HLA-E ICOSLG IFNA5 LIG4 PLCG1

Column: 12967_2025_7667_MOESM2_ESM.xlsx-Table_S19-Unnamed_149
Genes (8): CXCR6 DUSP3 FCGR3B HLA-F IFI35 IFNA6 LRRC8A PLCG2

Column: 12967_2025_7667_MOESM2_ESM.xlsx-Table_S19-Unnamed_150
Genes (7): DAG1 ECSIT FCHO1 HLA-G IFNA7 LYL1 PLCL2

Column: 12967_2025_7667_MOESM2_ESM.xlsx-Table_S19-Unnamed_151
Genes (7): DNAI2 EIF2AK2 FCMR HFE IFNA8 LYN PLEKHA1

Column: 12967_2025_7667_MOESM2_ESM.xlsx-Table_S19-Unnamed_152
Genes (7): EBI3 EIF2B1 FCN1 HLX IFNB1 MAD2L2 PRAM1

Column: 12967_2025_7667_MOESM2_ESM.xlsx-Table_S19-Unnamed_153
Genes (7): ECE1 EIF2B2 FCN2 HMCES IFNE MALT1 PRKCB

Column: 12967_2025_7667_MOESM2_ESM.xlsx-Table_S19-Unnamed_154
Genes (7): EFNA5 EIF2B3 FCN3 HMGB1 IFNK MEF2C PRKCH

Column: 12967_2025_7667_MOESM2_ESM.xlsx-Table_S19-Unnamed_155
Genes (7): EIF2B4 ENG FCRL3 HPX IFNW1 MFNG PRKD2

Column: 12967_2025_7667_MOESM2_ESM.xlsx-Table_S19-Unnamed_156
Genes (7): EIF2B5 ENOX1 FER HSPA8 IGF1 MIF PRNP

Column: 12967_2025_7667_MOESM2_ESM.xlsx-Table_S19-Unnamed_157
Genes (6): ELF1 ENOX2 FFAR2 HSPD1 IGF2 PSEN1

Column: 12967_2025_7667_MOESM2_ESM.xlsx-Table_S19-Unnamed_158
Genes (6): ENPEP EP300 FGR HTR2A IGFBP2 PTPN2

Column: 12967_2025_7667_MOESM2_ESM.xlsx-Table_S19-Unnamed_159
Genes (6): ENPP3 EPG5 FLOT1 ICAM1 IHH PTPN22

Column: 12967_2025_7667_MOESM2_ESM.xlsx-Table_S19-Unnamed_160
Genes (7): EPHA5 ERBIN FLOT2 IFNA2 IKZF3 MLH1 PTPN6

Column: 12967_2025_7667_MOESM2_ESM.xlsx-Table_S19-Unnamed_161
Genes (7): EPOR ERMAP FOSL1 IFNB1 IL10 MMP14 PTPRC

Column: 12967_2025_7667_MOESM2_ESM.xlsx-Table_S19-Unnamed_162
Genes (8): ERMAP ESR1 FOSL2 IFNG IGL IL12A MNDA PTPRJ

Column: 12967_2025_7667_MOESM2_ESM.xlsx-Table_S19-Unnamed_163
Genes (7): EZR F10 FOXP1 IFNL1 IL12B MS4A1 PVRIG
